Paper: PMC5902640
Gene lists read by software from the paper's tables and supplementary files (Rummagene). Names were converted to human gene symbols, whatever the organism studied; row order is not kept.

Column: v1.xml-Table_2-Unnamed_0
Genes (5): IL6, LYVE1, PROCR, TNFRSF14, TNFRSF1A
